Paper: PMC3187726
Gene lists read by software from the paper's tables and supplementary files (Rummagene). Names were converted to human gene symbols, whatever the organism studied; row order is not kept.

Column: 1471-2199-12-41.nxml--Name
Caption: expression of five genes that contain retinoid receptor binding sites in their promoters (Table **1**)  Nef-induced inhibition of retinoid receptor-mediated gene expressionIFIT1RBM8AACOT2CEBPBCRABP2
Genes (5): ACOT2, CEBPB, CRABP2, IFIT1, RBM8A
